Paper: PMC6864399
Gene lists read by software from the paper's tables and supplementary files (Rummagene). Names were converted to human gene symbols, whatever the organism studied; row order is not kept.

Column: main.nxml--Group
Caption: The animals were divided into seven groups with six animals in each group (**Table 1**)  Schedule of animal immunizationG1G2G3G4G5G6G7
Genes (6): BAG6, PRB3, CLIC1, MSH5, GPANK1, C6orf47
